Paper: PMC3548309
Source: Rummagene, which extracts columns of genes from supplementary tables. Genes are given as human symbols even where the study used another organism, and not in the table's order.

Column: mss235.nxml--Gene_Symbol
Caption: their parental gene in the human genome. All of these genes are listed in **table 1**  “Orphan” Retrogenes in the Human GenomeMAB21L1MAB21L2PURAADRA2AaCHMP1BaIMP3aEXOC8B3GALT6RRS1aTTC30BPIGMaMOCS3TBCCCH25HCEBPBADRA2BMARS2UTP3KTI12MGAT2aRNF113ASFT2D3ZNF830TRMT12aLCMT2
Genes (17): ADRA2B, B3GALT6, CEBPB, CH25H, EXOC8, KTI12, LCMT2, MAB21L1, MAB21L2, MARS2, MOCS3, PURA, RNF113A, SFT2D3, TBCC, UTP3, ZNF830
